Paper: PMC13135119 (part 1 of 2)
Gene lists read by software from the paper's tables and supplementary files (Rummagene). Names were converted to human gene symbols, whatever the organism studied; row order is not kept.

Column: CTM2-16-e70673-s001.xlsx-Data11-Unnamed_1
Genes (2246): KLC4, TNPO3, ZDHHC11, DDRGK1, PHF21A, KLRD1, TRPC5, CMC1, AMY2B, CKMT1B, ARPP19, RNF20, ECHDC2, PTPRN2, SCLT1, TMEM268, CIRBP, DCAF10, ANXA11, CLHC1, SLC27A1, JMJD1C, ZNF431, DSE, SH2D3C, ILDR2, ZRANB3, MED23, RASA2, L3MBTL1, TMED10, ZBBX, ZBTB35, ATG14, MARK3, FAAH2, CLDN12, MTHFD1L, UBAC2, SLC2A13, DCTN5, INPP4B, RSF1, RIMS1, NDRG4, ITFG2, PPP2CB, PAK5, POLR3B, MAP3K4, SORCS1, RGS12, AMN1, THSD7A, TBC1D32, MAPKAPK5, ABR, ENSA, TMOD2, CEP126, KIF26B, UBE2H, TBC1D30, RMDN3, PCNX2, PIP5K1B, CCT4, SMARCAL1, RTN3, SPTB, CDKL1, MAP3K5, MEF2C, NDUFS4, DENND5B, ERCC6L2, HS6ST1, GCNA, MTRR, LAMB1, GLRB, STXBP4, SAMD12, ASRGL1, SPARCL1, CEMIP, PLEKHA1, TPPP, ANKRD33B, DMXL2, CABLES1, STMN2, SMAD1, PSTK, GALK2, GSTCD, AGPAT4, MXD1, CA4, CWC27, ARNT2, ZNF544, SNCA, RAB4A, SUGP2, VKORC1L1, TM7SF3, MTCH2, NUDT21, ERICH3, PDE4A, TRIM69, WIPF3, SLIT1, MECR, RSPO2, PACRGL, RASA3, CGREF1, PSRC1, ST6GAL1, PCSK2, LY6H, NUDT3, PMM2, TMEM179, MACROD2, PPARG, USP46, SEMA6D, SEPTIN8, CDC42SE2, RNF130, COA6, FTH1, SGCD, TIAM1, SRRM1, EPHA6, ZC4H2, CDK6, PFKFB3, SGTB, HDAC10, ELMOD3, ZNF135, PAG1, ZSCAN30, UBE3B, RFC3, STS, SPRED2, PRELID2, FRMD3, XXYLT1, CIAO3, UBE3D, CAMKV, ZNF197, TAMM41, ZNF862, ARFGEF3, NBN, PUDP, PHACTR1, ARHGAP39, PRMT3, GTF2I, DHX57, ATG12, TRIM37, ARMCX5-GPRASP2, PRPF8, ATF6, DDX17, PAAF1, NR6A1, RAPGEF4, ARAP2, TMEM163, USP13, OSTF1, ASB7, LCLAT1, PBX1, FAM78B, PRKCI, NRSN1, CHL1, PLEKHA2, LGR4, SNTG1, EXOSC1, MGAT5B, CHKB, ST7L, RGS7, ZFTRAF1, DGKH, DCBLD2, GRIK1, NPY1R, TMED8, CACNA2D1, PRPF40B, GRAMD1B, HECW1, NELL2, ATF6B, MADD, ZNG1E, SLC37A1, MIS18BP1, NAGPA, PDE8B, CHPT1, SRRM2, MACF1, PWWP3A, RBM25, FRY, MAGI2, MAPK4, SDK1, NPIPB15, PIP5K1A, ACVR2A, RPS14, GNS, NPLOC4, KDM1B, WBP2NL, WDR44, NBPF12, TENM4, PAK3, MRPS31, NDRG3, TNK2, PPP1CB, UTY, PIR, EFR3B, ALDH8A1, GRB10, ATOSA, CDH4, HNRNPU, DPH6, TNRC6A, SSBP3, MSRA, NT5DC3, POLB, NSUN6, TRPM3, DIPK2A, RYR2, SDAD1, GRIK2, JPH1, FAHD2A, DICER1, SPIN3, LDLRAD4, EFNA5, ZNF611, C19orf12, NEURL1B, IDS, BIVM, MTMR2, PTPN4, DNAJC9, BCAP29, ERGIC1, AP5M1, ARHGAP20, CNR1, SCFD1, ALDH1L2, SPTAN1, ACSF3, MSH3, ARL5A, CDC40, PHKA2, NREP, SIK3, MTERF1, MICAL2, USP47, MAST4, MAP1B, PTPRB, BABAM2, RIC8B, SLC4A8, PIN4, POLD3, ABHD8, PGAP3, SORBS1, RIC3, MAU2, ABLIM3, TEFM, SRCIN1, CDH12, MB21D2, PRKAA2, ARSG, RNPC3, ATXN7L1, AQR, ZBED5, EIF4G3, NKAIN2, CNOT10, FAM162A, TRAPPC12, CARS1, SLITRK4, CCS, PLPP7, FBXO34, DPP7, MAGED1, DENND6B, TFDP2, RAPGEF5, TUBGCP4, GEMIN5, TNRC6B, MAP4K4, BMAL1, GABRA3, PAXIP1, PTPRE, C11orf87, STXBP3, BNIP3L, PRR16, TBC1D1, CENATAC, MAPK10, GRID1, RECK, RFX2, MFAP3, AKT3, HPCAL1, TMEM64, LDLRAD3, TMEM135, RBM5, MPV17, SLC24A4, ADARB2, DRC2, KIF13A, DDX51, CNTNAP3B, THEM4, QKI, KIAA1549L, SLC20A1, CELSR2, TESC, SNW1, EPB41L2, NDUFA10, BCKDHB, ANO10, SPNS2, TIAM2, HACD2, TAMALIN, AZIN2, LENG8, LMTK1, CEP112, CHIC2, EFR3A, CEP68, BCL11A, FHL2, TTC7A, SERPINE2, BICDL1, SNAP91, ANAPC16, TMEM8B, GLIS3, PRKG2, COL26A1, FYRD1, NBEAL1, TSPAN9, DTWD1, FSIP1, EPHA3, ZNF346, RBBP5, RALGDS, ZNF83, TLN2, LYST, TRERF1, CDK5RAP3, CBX5, CDK5RAP2, GVQW3, ZNF407, L3MBTL4, ANKRD36C, DOK6, DNAJC17, MGAT4C, CYP46A1, FKBP15, MYCBP2, TTC3, PPM1E, CDK11B, ACTN2, ADCY1, DMWD, SLC49A4, ADSS2, ZCWPW2, RPH3A, NOL4, CCDC191, PDS5B, CRB1, CFL1, PRKCG, SEMA4A, GALNT14, NUP107, PRKAR2B, ZNF675, ATP11A, CUX1, CCDC24, COA1, CYFIP2, ADGRB3, FGD4, GMDS, MTHFD2L, PDSS2, PDHX, BRSK2, TTC21A, KSR2, IQCB1, CLYBL, POU6F1, BRD10, KCND3, KLF13, ARMCX4, EAPP, RCOR3, PPFIA2, SH3BGRL, SNRK, LRRC40, SEMA5B, ENOX1, TAFA5, PDIA6, TRMT44, OSBPL1A, SORCS2, PDXDC1, PPP6R2, HMGCLL1, GAA, CREB1, XPA, ESR1, SLC25A51, CCBE1, AATF, ERC2, POLR3G, GRIA4, CERS4, EPHX4, ICA1, GRIN2A, CAMK2G, FLYWCH1, VCP, KIAA0319, DGKZ, CCDC146, ACTN1, CAMK2N1, SREK1, TK2, TRAK1, ARL17A, ZMAT1, BICC1, ENTPD4, TMEM132B, CAMK2A, BIRC6, TANC2, CHN1, TAB1, ANKH, NEGR1, GLMN, CNNM1, LGI1, DZIP3, SERINC5, ZNF713, KIAA0930, KCNH4, ANAPC10, ABCB7, ST3GAL3, ERCC6, RBM28, FAT3, BCCIP, DECR1, NGEF, MTREX, SLC60A1, LPP, ZNF618, GLG1, CEP89, ALG13, SNX32, RAP2A, SLC16A14, RNF175, SLC25A23, ST3GAL1, KYAT3, ZNF76, REX1BD, SGK3, SCRN1, MCF2L, CACNB2, MOGS, ZDHHC14, NDFIP2, NDUFB6, PPP4R1, C8orf34, TRPC1, CEP162, GRIA3, SLC4A3, PPP1R2, LRRC8C, RBM19, ACTN4, KRR1, VAC14, VWA5B2, CPNE9, NSMCE2, IRAK1BP1, FLACC1, CC2D2A, EXT1, RPAIN, GFOD2, PPARGC1A, PDZD2, DIP2C, NIPAL3, CYP7B1, TTLL11, SLC1A3, HMG20A, MT-CYB, ABCA5, RFLNA, TCTN1, OXCT1, SCMH1, CCPG1, ERCC8, C6orf89, TRAPPC6B, GOLGB1, LRRTM3, PREX1, WSCD2, RAB12, COX19, MRPL1, MGMT, ACAD11, FAM20B, TESPA1, OTUD7B, NSFL1C, ATG5, GLB1L3, SCFD2, FHIT, TMEM260, GLRA3, OLFM3, MLLT3, FBXO16, CREG2, NTM, RAB9B, MRPS25, BTBD10, PEX5L, IFT38, GRM5, CFAP221, METTL2B, B3GAT1, PRXL2A, NYAP2, CCSER1, ARSB, KANTR, PDE7B, HSF4, ST7, NRXN1, NWD2, DYNC2LI1, PTCD3, FBXL17, FAM185A, ZMYM2, MT-ATP6, CC2D1A, CHCHD6, GSG1L, CNKSR2, DNAAF10, SPIDR, CSTPP1, RUNDC3B, BAZ2B, CASK, CAMK4, NDUFA5, SEPTIN3, RRP12, UBR3, CELF6, PNISR, TYRO3, OXR1, CEP170, CACNA1D, SLC30A9, TBC1D19, AKAP7, SFXN1, SHANK2, NPHP1, ARPP21, DNASE1, MTCH1, BCL7A, FMNL2, MED21, HOMER1, SPTBN4, MIOS, DST, ZBTB7A, NFIA, VPS8, MAL2, NIPAL2, ZMAT4, ASTN2, ZNF365, PPIG, SUGT1, PKNOX2, PTPRZ1, ORC3, FAM151B, PDGFD, UST, MYO19, RPS6KL1, SIDT1, NIN, GHR, AHI1, GULP1, FGGY, RSPH3, SMCHD1, NAV2, COX11, RGS11, TFB1M, GATAD1, TRMT11, NDUFS1, RB1, DSCAML1, ARL13B, MINDY4, ARB2A, ABCD2, PRPF3, CNPY2, SELENOF, MRTFB, THRB, TET2, GNB5, MED12L, SSR1, IFT57, C16orf95, SGSM1, CASP8AP2, MBNL1, UTP23, NEK11, RAB6B, LUZP2, ZDHHC17, SDHC, TNKS, CMTM4, PIK3R1, RORB, CHST12, CAMK2B, DCAKD, DCP1A, RNF11, WNT10B, DCP1B, MAN1C1, ITGB3BP, ATP6V0A1, SYT12, KIF1B, CEP97, STAT4, HRH1, FRA10AC1, PRKG1, XPO1, GALNT13, PAFAH1B1, TSTD2, STX17, IRS2, ERCC1, QTMAN, COL24A1, IGSF9B, CALY, BTBD3, CABIN1, PLCL1, TSGA10, P4HA1, MED4, TRHDE, DIS3L2, LMF1, NCALD, VXN, ADGRL3, PAM, VPS4B, DDX24, GLT8D2, SUSD4, GABRD, TBC1D22B, ZNF605, ADCY2, SDK2, AGK, TUB, RANBP17, MRPS9, LDB2, CFAP299, RAB27A, GALNT1, JUND, PIBF1, HCN1, TRIM36, PTGR1, NME3, CCDC180, PGAP1, GRM1, DGKE, GFOD1, RGS6, SLC25A12, ARL6, GALNT8, WDR36, TMEM132D, CSGALNACT1, SLC12A6, FIG4, CAB39, CEP295, SLC36A4, LRP11, HNRNPA2B1, SLC25A36, SVOP, BAG4, GPATCH2, STX6, EVA1C, SNED1, MAOB, IPO11, CRACDL, ACVR2B, NETO2, PLAGL1, SNX14, PPCDC, CA10, DYNC2I1, ATP8A1, TMEM14A, SMG1, RCAN1, CDH13, RYR3, FNIP2, C2orf72, NPAS3, STAT2, REEP5, SLC24A2, INTS7, NBPF11, NCOA2, GPC6, TIGAR, POU2F2, ETV6, ZNF827, NCBP3, MAPKAP1, INKA2, TMEM164, CAMK2D, DNAJC24, ATP9A, SCP2, DNAI4, ZNF585A, INF2, ESRRG, KCNJ6, MAST3, CNTN5, DLC1, CUX2, PSMD13, SUN1, NPIPA1, LCORL, ANO5, SDC3, PACRG, RAPGEF2, PRKACB, EDRF1, SENP5, UPP2, TSPAN5, CCDC112, TMEM65, MAP7, ZNF717, C1orf21, ANKRD18B, SRRM4, ZC3H13, PARM1, TPCN1, SH3GLB2, LRP2BP, HEXA, HERC6, RHOBTB1, UNC5A, RFTN1, SRRM3, HLF, GABBR2, PKIA, BCAT1, TERF2IP, CTDSPL, MTM1, LANCL1, MPHOSPH6, TBCE, ZEB1, PRRC2C, LARP4B, PPM1L, FNTB, PHF21B, CD2AP, NME5, APPL2, ARHGAP44, POLA1, RNLS, DOCK3, BMS1, STK3, GUCY1A1, STAT5B, VOPP1, DCUN1D2, ATG10, SHC2, HS3ST2, CCDC136, PHF14, DNM1, KIF9, GREB1, SLC22A9, CADM2, PLCL2, TMEM150C, MTFMT, DGKI, SHISA7, SDCCAG8, NR3C2, MBNL2, LTO1, CLNS1A, FRMD5, ULK4, POT1, ZNF236, EPHA5, ARHGEF3, ANKRD7, COL11A1, STMN1, HIVEP3, PLEKHM3, PIGK, RPS6KA6, EPHB1, ABCA2, BACE2, PARL, L2HGDH, STMN4, THSD4, NAB1, GABRA2, SCLY, GOLT1B, PTK2B, TMEM151B, GDA, SNRNP70, ST8SIA5, PDE3B, ELOVL4, DROSHA, SEC63, KDM5D, XKR4, BRINP1, MAPK14, SPOCK2, DHRSX, TRIM24, RAB18, ZXDC, MBD5, RIMKLB, DLGAP1, DNAJC21, MOB1B, SGPP2, MFSD6, NHLRC2, ZNF337, LINGO2, NSF, ADCK1, PDE2A, NCOA1, KATNIP, HMGXB4, DYNC1H1, SH3BGRL2, SLC44A5, UGGT2, FNBP1, DGKG, AGBL4, SLC25A29, DIS3L, ARHGAP26, CA11, NUBPL, GAPDH, PLP1, IQCH, ZNF445, NAA50, FAXC, PMS1, ORC5, ZNF736, CRYM, TMEM165, ANKRD23, CHMP3, DGKB, CNTNAP5, CLVS1, MEIKIN, ZMAT3, ANKMY1, SIRT3, PABPN1, RPL10, TTBK1, ATP9B, OBSL1, TMEM245, EFCAB6, TPM1, KCNB1, DNAAF5, PDP1, USP11, AKAP9, ABHD12, SLC6A11, USP45, APBA2, LGI4, ATP6AP2, DEPTOR, FLRT2, ZC3H12B, MTERF4, CNTNAP2, BCL2L13, KCNQ5, PTCHD1, DDX19B, STYK1, TUBA1A, ITPKA, CATSPER2, DIAPH2, PTEN, OLFM2, MAPT, ZFPM2, ANKRD10, FRRS1L, TMEM108, ZSWIM5, PHYKPL, UBE2QL1, NDUFAF6, SGCZ, GPM6B, ZNF37A, ZC3H6, ZNRF3, TCAIM, KIAA1671, SESN1, ST8SIA3, NPM2, TRAPPC9, CEP57L1, SLITRK5, PEG3, RNF169, RPL7L1, POGZ, ARL15, CCDC32, GALNT9, CDK11A, COL5A1, JAKMIP2, PCDH10, SLC22A10, HDAC9, CABP1, TAF1D, KLHL4, VSNL1, CDH18, STK35, AFG1L, RCAN2, TRAK2, NDST3, GPBP1L1, GPHN, TRPC4, MTAP, PSMF1, MIPOL1, PSMD5, GRM3, LIMCH1, WNK1, GLO1, TUBA1B, AGAP3, BRINP2, ARFIP1, ZNF75A, WASF1, LARGE1, STAG1, PRICKLE2, SERTAD2, PTPN2, ZNF721, USP34, GPHRA, ZFAT, UBR4, ACACA, SH3GL3, NDUFA9, GAN, PPAT, TSEN15, GIPC2, AHCTF1, RAP1GDS1, BEND6, TUG1, CDC42, SUCLA2, GARNL3, SLC9A5, MAVS, SPATS2L, RARB, PLEKHA6, ZNF785, ZNF800, TBCK, PDE7A, BCLAF1, ZNF33B, ITGA9, ZBTB43, ANKRD46, SPTLC2, SSX2IP, MICU2, PRDM8, STX2, PCNX4, FBXO33, PRNP, ATF7, FADS3, PTPRR, GPC1, PDIA3, LMTK3, SCN3B, OSBPL6, PRKCE, BBS1, TRIP12, FGF13, ACTL6B, PDE1A, TNFRSF21, SLC22A23, EIF3F, ZNF883, RPS6KC1, TVP23C, IFNAR2, LTBP4, NRCAM, PPP2R5A, ZNF106, SEC22A, SVIL, RNFT2, PLPPR4, CLVS2, WDR70, INSYN2B, ARHGAP32, UROS, KCNIP4, EPHA4, ZFP14, MRE11, RPL37, NTNG1, LINGO1, DENR, FBF1, DRC11, MAMLD1, HNRNPDL, ATP5MC2, MEIS2, SYP, GABRG3, ZNF141, ANKRD36B, HMGN3, NSMAF, DOP1B, GPR155, VPS13C, LRRN1, MGST3, HNRNPH1, TUBGCP2, GTF2F2, EIF3K, DYNC1I2, PCDH15, CCDC62, DMD, OTUD3, RALGPS1, GPR135, POLR2J3, TPST1, KIFC2, RHOT2, TTC17, HS6ST3, PLXND1, MAP3K13, TPR, ATP6V1D, UBE2E2, DAAM1, ACTG1, WWOX, EDIL3, FEZ2, SH3GL2, PRKAG1, NCAM1, SRPK1, TTBK2, SPAG1, SORBS2, VSTM2A, RAB3C, PCDH19, FCHSD2, KLHL25, ELOVL6, PCDH7, BIN3, SLIT2, FBXO28, ZNF286A, SEM1, AIG1, MALT1, SH3RF3, KIAA0753, C1D, TMX2, IDH2, CSMD2, ISG20L2, IKBKB, MATK, SPATA7, PAQR3, TSG101, CIAO1, PPP1R9A, LANCL2, LUC7L3, ELMO1, ZNF780B, ITIH4, BMPR1A, LRRTM4, B3GALNT2, PEX3, EXOC6, CAMK1D, XRRA1, KCTD8, NDUFB8, TNXB, ACTB, MAPK11, WDR25, METTL15, SLC4A4, ANKRD24, EEF1A2, FBXO32, ARID5B, NOXA1, FKTN, ASAP1, BDP1, IFT88, ZNF14, IFT43, PAPSS2, ELL2, ERP44, PCNT, COMMD1, EEIG2, TCP11L1, ARMH4, ZNF519, FTCDNL1, GAREM1, CKB, CFAP298, COMMD10, GOLGA8B, DAB1, PTMS, FRAS1, CYB5R4, ARHGAP21, ZBTB16, HDX, AKNAD1, PPA2, CMSS1, HIBCH, NMD3, ARHGAP10, SNX3, KMT2C, PREP, DCP2, SLC26A4, ZNF626, MCPH1, PKD1, PURG, SLC1A1, KCNT2, GALNTL6, TCAF1, MOB3B, FBXL13, ZKSCAN1, ITPR1, PITPNM2, GPR137C, ARK2C, CCAR1, NAA25, CCSAP, BBIP1, SEC61A2, RPAP2, MROH7, UBR5, KIAA1217, BTD, MRPS27, CACNA1B, ST8SIA1, ALG14, MAGI3, SUN2, TBL1XR1, MUC20, CYTH3, LRRN2, CTNNA3, FARS2, ARHGEF9, ZNF831, KCNMB2, LYRM4, HTR1E, BANP, N4BP2L1, DLEU7, NUCB2, HYDIN, PCCB, ASB3, MAN2A1, COQ9, SLC39A9, PIK3R3, CRELD1, BRWD1, CDKAL1, CACNA1C, PLA2G4C, TXLNG, SKAP2, TNRC18, CCDC186, SECISBP2L, ZHX3, HLCS, TMEM196, ERO1B, HAVCR2, MRPL41, CD200, APTX, LRRC7, LRFN5, BOD1L1, DIRAS2, MAP1A, MYSM1, CNRIP1, CLSTN2, RANBP2, ITSN1, AASDH, KIAA1328, TNNI3K, GPD1L, SLC30A6, GUCY1A2, VWA8, SLC4A10, RTF1, FAM117B, VTI1A, CPEB1, FUT9, TAF3, KRABD5, COX16, ANKS1B, OSBPL5, CLTC, PTK2, YTHDC2, NSL1, PARP1, CWC22, DRP2, ABCB8, GAB2, EPM2A, PDIA5, STX8, COX10, LARS2, ABHD2, ACER3, MRPL3, ENDOV, GABRB1, NOVA1, PHF20, TTC27, KLF12, RSRC1, COLQ, YWHAZ, TASP1, KCNH7, PDZRN3, MAN1A2, NELFA, ZFAND6, RNF19A, TMEM44, TESK2, FHOD3, SERP1, PIGL, RPL31, GABRB2, AEBP2, PODXL2, DDAH1, SV2A, ATPAF1, DCX, RGL1, MPDZ, CDON, TOP2B, TTC19, TTC6, ECE2, VTA1, SLC1A2, RAB37, CARNMT1, R3HDM1, EYA3, NARS2, TXNDC15, DYNC1I1, MAGI1, PAPSS1, SEL1L3, PNN, ARHGEF10, PRMT8, DLGAP2, CTTN, SAMTOR, MYT1L, TYSND1, LHPP, BRAF, CCDC59, SEPTIN9, PLCH2, MCTS1, HECTD2, PITPNM3, RASGRF2, USP4, SMURF1, ZNF846, CWF19L2, UNC5C, SLC36A1, RBM41, DPP6, UPK3BL1, UNK, SYNJ1, BBX, TPST2, NUDT4, NEK10, IFT56, TNKS2, DHRS7B, KAT6B, PLCB1, GNPTAB, LHFPL5, NLGN4Y, LRRC37A2, LRGUK, ZDHHC11B, PTPN12, BTBD8, CERS6, USP8, KALRN, PCDH11X, HRH2, ARL17B, CDH20, CCDC93, GREB1L, SC5D, SLC16A7, ORC4, TMOD1, USP9Y, SPG7, BKGD, COBL, SPATA13, ABCG1, KIRREL3, CADPS2, BCAR3, URGCP, RBFOX3, DIPK1A, PLA2G12A, GTF3C1, SIK2, ACAD10, PTPN13, PHYHIP, NTRK2, FGF12, LARS1, STARD13, SLCO3A1, CLEC2L, WASF3, LMO7, QDPR, RFX7, PPP1R3E, ZNF251, LTN1, INTU, BCAS4, ARMC2, ATP6V1H, SEC14L1, MANBA, NRN1, WDFY1, RFX3, DDX5, NALF1, RPN2, HERPUD2, IL17RA, SPECC1L, MPZL1, GALT, SEZ6, GOT1, GOPC, MICU1, EME2, EYS, BRI3, TRAF3, CDH8, MBP, ZDHHC13, WSB1, CPNE5, LRP1B, LSAMP, PCGF5, WASL, USF3, PKNOX1, RBM26, PDE4B, LIN7A, ARF1, AGBL3, CACNG2, DNAJC11, SLC20A2, ELAVL4, SLAIN2, CEP128, HPRT1, ATG2B, MVD, LIMD2, GOSR2, NOS1AP, SF3B1, PLEKHA5, TECPR1, CACNB4, AGTPBP1, GLS, POLR1A, MYL6, OGT, CRLF3, ABAT, GTF2H3, SYBU, PURA, TENM1, NSRP1, CABCOCO1, ZNF420, KCTD7, ZNF277, RTTN, KDM5A, DDX10, KCND2, MAST1, PLXNA4, SIN3B, DUS1L, RSAD1, ADAMTS3, MOSMO, DNER, CHIC1, INTS9, RMDN2, DCAF7, NDUFAF2, TUT7, EPHB2, PYGB, GTF2E2, ARGLU1, NUP210, EXT2, ACAT1, PPARGC1B, SYN3, ZNF345, NEXMIF, GPM6A, MATCAP1, CSMD3, HMBOX1, MAN1A1, PRKCA, ZNF385B, SERP2, LMTK2, GOLGA3, GDPD1, SLC35A1, CACNA2D3, CDIN1, LRRN3, TM9SF4, MKNK1, KIAA0513, GDAP1, SCG3, TMEM63B, PRB2, OPHN1, ZFYVE16, TSHZ2, SYT1, RNF180, SPTBN1, AFF2, UBE2I, LPCAT3, AGGF1, CPE, SLC35D4, IWS1, YPEL1, SNX24, STXBP5L, ADAM19, MTURN, STK36, KLHL23, WDR35, CEP83, MTIF3, PLCB4, CSNK1G3, BSDC1, CDH7, DMGDH, SLC60A2, NLGN4X, KIAA1549, PARD3, SNAPC3, NMNAT2, ADAMTSL3, MAP2K6, PARP16, RNF213, GSTO2, EFTUD2, ST6GALNAC5, TYW1B, TMX4, TAFA2, ZNF709, GBA2, PTCH2, GNB2, SYT16, HIRA, ICA1L, KLHL29, TRIQK, PRIM2, FAM228B, MCHR2, USP2, HAGHL, IFFO1, EXOG, SLC75A1, CORO2B, PFDN5, NIPSNAP2, PHACTR2, FAR2, HS1BP3, RAD9A, ABI2, UBL3, FOXRED1, SLC26A8, CNTN1, TRPS1, XYLB, DZANK1, TMEM168, EPHA7, METTL25, PTPRD, CAST, MRS2, CCDC148, RNASEH2B, NCEH1, WASHC1, TBPL1, TMEM14B, CACNA1A, BPTF, KIF5C, DTWD2, RPL13, XPNPEP3, TXNL4A, TFAP2E, MACROH2A2, RABL2A, LDAH, NLGN2, ATP2B2, STX16, EML1, SRGAP3, RRAS2, ZNF549, EEF2K, DCAF6, EWSR1, CLASP1, KIAA0825, FAM174B, CCDC149, RGS7BP, DNAJC6, AFDN, SPOCK3, RHOBTB2, ZNF804B, HDAC8, TBC1D31, SNAP29, DENND2A, UCHL5, ZSCAN5A, XPR1, CDR2, QTGAL, HIVEP2, AMMECR1, CNTRL, ADAM22, LRRC4C, FCHO2, GOLGA4, CCDC88A, IFT74, ZMYND8, TMSB10, PPP3CA, STRC, MTMR3, BRCC3, MINDY2, AKAP6, ME2, ELAVL1, EIPR1, SPECC1, CHCHD3, DNAL1, PKIG, MT-ND1, FAF2, MGAT4A, SERPINI1, SLC22A15, CWF19L1, ARMC1, ZNF438, SLC8A1, ZC3H8, TDRD3, STEAP2, CREBBP, PAIP2, CBLN2, RAB2A, ZNF385D, ZNF235, ZNF587B, IQCK, C14orf132, NTRK3, MTCL1, ITGB8, SF3B2, GRIN2B, NUS1, IPO9, ZNF793, ZNF704, ROCK1, ZNF737, GABRA1, ATP6V0B, LRCH1, ZNF33A, OGA, NLGN1, TSPAN3, API5, GPR63, MT-ND4, MRPL33, NAF1, RPN1, DNAAF4, LMO4, NCAM2, DBN1, SMIM8, CNST, TMEM178B, VSTM2B, MORN4, SETDB1, NBPF15, ATP1A3, FBXL4, RAB26, IMMP1L, KLHL20, AHCYL1, SIL1, AGBL1, ATR, DNAJC1, ITM2B, PTGR3, TAFA1, TMEM130, ADGRL2, ARAP3, ECSIT, DLG2, KIF3A, NLN, ADD2, PUM3, PRKCB, CDH2, TOGARAM1, SOBP, UXS1, VPS26C, COG5, PCBP2, AHCYL2, CNTNAP4, TNR, TENM2, SPIRE2, TPK1, FXYD6, NFX1, GRK4, EEPD1, RHBDL3, CLEC16A, CXXC5, KCNJ3, RABEPK, CCDC102B, TRMT61B, ALG6, WBP4, NRDE2, NAV1, FBXO27, PRPSAP2, LRRC8B, VPS50, NUP42, CAP2, ZNF521, DARS1, PSD3, SPATA6L, MYO16, MT-CO2, FAM120AOS, ELP4, COL6A1, BRINP3, TMEM59L, NECTIN3, RUNX1T1, CENPP, ZBTB7C, CHURC1, LZTS3, FHL1, SND1, SMARCA2, ACSL6, SULT1A1, CAPZA2, EHBP1, FBXO22, CSNK1G1, CCDC30, COX7A2L, PTPDC1, HTR2A, ASPH, NELL1, SETBP1, ANKDD1A, FBXO10, LHFPL4, AGO2, MAP2K1, YIPF4, ANKRD36, CBR4, SYNPO2, TRIM9, RBFOX1, AKAP8, CCDC85A, GAB1, GSDMB, NME7, CARF, DYM, PGS1, MYRIP, USP14, RALGAPA1, HIBADH, PID1, CDC7, VPS13A, IFT140, GNPAT, KCTD1, MCTP1, FRMPD4, LETMD1, ATF7IP2, RAB28, SCG5, RMND1, RASL10A, PDCD6, MYO5A, PITPNC1, CHD9, TMEM192, RAD18, INPP5A, EMC3, CIBAR1, CCDC12, TRIO, FXYD7, MRPS35, SUMF2, MT-ND5, RNF216, ZNF248, POLR1D, RAB11FIP2, GIT1, VPS36, ANKAR, TENM3, DBT, RASGRP1, FNDC3B, ST6GALNAC3, ANTXR1, CNIH3, SYT7, RAVER2, LYRM9, DCUN1D5, CELF2, LZTS1, CYRIB, EFHD2, EIF3E, GON4L, TBC1D5, UMAD1, CDK14, ARMH1, ZNF439, XPC, GALNT18, RNF144A, ZBTB38, TRPC4AP, DNAJC18, ARHGAP22, ACSL3, BTBD9, TMEM181, PHYHIPL, KATNAL2, PWP1, C9orf85, RBMS3, PCDH9, PRH1, SLC39A11, AUP1, MZT2A, TPGS2, CYRIA, HGSNAT, RAB21, PLPPR5, ELMOD1, GSE1, STXBP1, ZNF264, CDH10, HSD17B4, QTRT1, RIC1, CSRNP3, KCTD16, SMIM12, WWC2, CTTNBP2, CFAP96, ZNF804A, ANKRD30BL, UBXN2B, PCDH11Y, PER3, LNX1, FAM110B, CFAP54, DPP10, CDRT4, TRIP11, SLC35E3, SPAG16, EXTL3, LIFR, PRPF40A, SLC30A7, HECW2, TRMT9B, NEIL1, RBBP6, SLC6A6, PNKD, LZTR1, STX18, SRSF11, PEX14, ANTKMT, FAM133B, SKIC3, B9D1, VWA3A, SORT1, LMO3, SRSF5, SREK1IP1, SF1, ZNF782, MT-CO1, B4GALNT4, ZNF189, MRPL19, SPPL2A, KCNT1, CRPPA, TRIM44, IL1RAPL1, AGAP1, SHTN1, PARP2, ATAD3B, PIGZ, IQCJ-SCHIP1, SYT17, METTL6, KIAA2012, RC3H2, BAALC, C1orf159, RNF150, RUFY1, AP3B1, LPIN1, ITFG1, GLCCI1, FAM193A, KCNN1, DTNA, CRADD, RAMP1
